Paper: PMC6757243
Gene lists read by software from the paper's tables and supplementary files (Rummagene). Names were converted to human gene symbols, whatever the organism studied; row order is not kept.

Column: ECAM2019-6272073.nxml--Gene_name
Caption: Ju tablets and the AR targets was obtained. The 32 obtained putative therapeutic targets (**Table 1**)  Directly acting disease targets of Xiang Ju tablets and topological parametersCXCL8IL1BIL6IL10TNFMMP9IL4ICAM1IL13CSF2IL2IL5IFNGFN1IL1ATGFB1SPP1SERPINE1AHRCCL11CASP1ALOX5HIF1ANR3C1PLATMS4A2TBXA2RCHRM3CHRM5BCL2ADRA2CPIK3CG
Genes (32): CXCL8, PIK3CG, AHR, TBXA2R, TGFB1, SPP1, CHRM3, IFNG, CASP1, BCL2, IL5, IL13, ICAM1, ALOX5, CCL11, PLAT, IL10, TNF, IL6, NR3C1, FN1, IL1B, HIF1A, CSF2, IL2, MMP9, ADRA2C, IL1A, SERPINE1, CHRM5, IL4, MS4A2
